Paper: PMC11170511
Gene lists read by software from the paper's tables and supplementary files (Rummagene). Names were converted to human gene symbols, whatever the organism studied; row order is not kept.

Column: tcr-13-05-2108.nxml-Table_1-Primer
Genes (7): LAMA2 LAMB1 ITGA1 LAMA4 LAMB2 LAMC1 ITGA6
